Paper: PMC8088963
Gene lists read by software from the paper's tables and supplementary files (Rummagene). Names were converted to human gene symbols, whatever the organism studied; row order is not kept.

Column: CAS-112-2033-s004.xlsx-Table_S1-Unnamed_2
Caption: proteins, which were also identified in Te‐EVs, were selected as candidate biomarker proteins (Table **S1**)  Table S1‐S5  Click here for additional data file
Genes (51): RPS16, TOP2B, APOA5, GNB4, MYH14, RPS2, C4B, HSP90AB1, SERPINA3, WASL, CALR, PTPRF, S100P, DDX3X, CLU, PSCA, RPS10, CYB5R3, DDX39A, PSMC4, EIF4H, M6PR, SLC35F2, GCN1, SEPTIN11, HNRNPR, HP, RPS13, HLA-B, TJP2, CA1, CD55, MARCKS, RPSA, TMEM97, GYPC, C1QC, SDC1, KALRN, MYH10, TRAPPC3, TGOLN2, TUBB3, NAMPT, XRCC5, CLDN4, YIPF6, MARCKSL1, DHX9, YBX1, C4A

Column: CAS-112-2033-s004.xlsx-Table_S2-Unnamed_3; CAS-112-2033-s004.xlsx-Table_S3-Unnamed_2
Caption: proteins, which were also identified in Te‐EVs, were selected as candidate biomarker proteins (Table **S1**)  Table S1‐S5  Click here for additional data file
Genes (12): DDX3X, RPSA, TMEM97, SLC35F2, HLA-B, TGOLN2, M6PR, TJP2, CD55, SDC1, MARCKS, MYH10
